Paper: PMC6010000
Source: Rummagene, which extracts columns of genes from supplementary tables. Genes are given as human symbols even where the study used another organism, and not in the table's order.

Column: JOA3-34-291-s002.docx-0-KCNQ1
Caption: no significant medical history but who had a family history of cardiac events (Figure **S1**)  Click here for additional data file
Genes (10): AKAP9, CAV3, KCNE1, KCNE2, KCNH2, KCNJ2, KCNJ5, SCN4B, SCN5A, SNTA1

Column: JOA3-34-291-s002.docx-0-CACNA1C
Caption: no significant medical history but who had a family history of cardiac events (Figure **S1**)  Click here for additional data file
Genes (11): CACNA2D1, CACNB2, GPD1L, KCND3, KCNE3, KCNE4, KCNE5, KCNJ8, LMNA, SCN1B, SCN3B

Column: JOA3-34-291-s002.docx-0-SCN10A
Caption: no significant medical history but who had a family history of cardiac events (Figure **S1**)  Click here for additional data file
Genes (10): CALM1, CALM2, CALM3, DSC2, DSG2, DSP, HCN4, JUP, PKP2, TRPM4

Column: JOA3-34-291-s002.docx-0-RYR2
Caption: no significant medical history but who had a family history of cardiac events (Figure **S1**)  Click here for additional data file
Genes (10): CAMK2D, CASQ2, GJA1, GJA5, KCNA5, KCNIP2, KCNN2, SLC8A1, TCAP, TRDN

Column: JOA3-34-291-s002.docx-0-CTNNA3
Caption: no significant medical history but who had a family history of cardiac events (Figure **S1**)  Click here for additional data file
Genes (8): DPP6, KCNJ3, MYBPC3, MYH6, MYH7, NCS1, SCN2B, TMEM43
